Paper: PMC5115891 (part 1 of 2)
Gene lists read by software from the paper's tables and supplementary files (Rummagene). Names were converted to human gene symbols, whatever the organism studied; row order is not kept.

Column: aging-08-2324-s003.xls-12up-00020_Citrate_cycle_TCA_cycle_16; aging-08-2324-s003.xls-24down-00020_Citrate_cycle_TCA_cycle_16; aging-08-2324-s003.xls-48down-00020_Citrate_cycle_TCA_cycle_16
Caption: are co-regulated in each of the above-mentioned 376 pathways. The details are shown in **Table S-2**
Genes (10): SF1, ZBTB6, TF, MAX, HNF4A, POU3F2, ATF4, POU1F1, CEBPA, ZNF628

Column: aging-08-2324-s003.xls-12up-00071_Fatty_acid_metabolism_15; aging-08-2324-s003.xls-48up-00071_Fatty_acid_metabolism_15
Caption: are co-regulated in each of the above-mentioned 376 pathways. The details are shown in **Table S-2**
Genes (9): STAT5B, TCF4, IRF1, PBX1, STAT3, ATF1, FOXO4, TF, CEBPB

Column: aging-08-2324-s003.xls-12up-00100_Steroid_biosynthesis_17
Caption: are co-regulated in each of the above-mentioned 376 pathways. The details are shown in **Table S-2**
Genes (10): MYC, TF, SREBF1, MYOD1, ZIC3, MEF2A, PAX5, NKX3-1, PPARG, PAX4

Column: aging-08-2324-s003.xls-12up-00230_Purine_metabolism_24
Caption: are co-regulated in each of the above-mentioned 376 pathways. The details are shown in **Table S-2**
Genes (16): CEBPA, ETV4, HLF, STAT6, CDX2, MEF2A, MEIS1, FOXQ1, LEF1, NFE2L1, RFX1, NKX3-1, SOAT1, STAT5B, STAT4, TF

Column: aging-08-2324-s003.xls-12up-00240_Pyrimidine_metabolism_23
Caption: are co-regulated in each of the above-mentioned 376 pathways. The details are shown in **Table S-2**
Genes (17): PPARG, CEBPA, ETV4, SOAT1, PAX9, NRF1, BPTF, NR1H4, GC, SMAD4, TRIM63, FOXI1, TF, RFX1, MYOD1, BACH1, LEF1

Column: aging-08-2324-s003.xls-12up-00250_Alanine_aspartate_and_glutamate_metabolism_22; aging-08-2324-s003.xls-24down-00250_Alanine_aspartate_and_glutamate_metabolism_22; aging-08-2324-s003.xls-48down-00250_Alanine_aspartate_and_glutamate_metabolism_22
Caption: are co-regulated in each of the above-mentioned 376 pathways. The details are shown in **Table S-2**
Genes (14): SOAT1, STAT5A, PPARA, TF, PAX8, TBP, REST, SOX5, DDIT3, SRF, WT1, CEBPA, HLF, REPIN1

Column: aging-08-2324-s003.xls-12up-00280_Valine_leucine_and_isoleucine_degradation_20; aging-08-2324-s003.xls-48up-00280_Valine_leucine_and_isoleucine_degradation_20
Caption: are co-regulated in each of the above-mentioned 376 pathways. The details are shown in **Table S-2**
Genes (12): TF, CEBPA, MYB, ATF1, HOXA4, LHX3, MECOM, GATA4, GLI1, MEF2A, WT1, LEF1

Column: aging-08-2324-s003.xls-12up-00310_Lysine_degradation_26; aging-08-2324-s003.xls-24up-00310_Lysine_degradation_26; aging-08-2324-s003.xls-48up-00310_Lysine_degradation_26
Caption: are co-regulated in each of the above-mentioned 376 pathways. The details are shown in **Table S-2**
Genes (17): XBP1, PBX1, TF, ELF2, FOXO4, ZNF219, SF1, MAX, TBP, SOAT1, HOXA4, RFX1, SMAD3, NFE2L1, GATA3, TTF1, HOXA7

Column: aging-08-2324-s003.xls-12up-00330_Arginine_and_proline_metabolism_21; aging-08-2324-s003.xls-12up-00340_Histidine_metabolism_21
Caption: are co-regulated in each of the above-mentioned 376 pathways. The details are shown in **Table S-2**
Genes (12): GATA3, EN1, REST, ZIC3, ELSPBP1, TF, ZBTB6, PAX8, MEF2A, HLF, DDIT3, MZF1

Column: aging-08-2324-s003.xls-12up-00350_Tyrosine_metabolism_22
Caption: are co-regulated in each of the above-mentioned 376 pathways. The details are shown in **Table S-2**
Genes (12): ESRRA, ATF1, PAX4, RFX1, STAT5B, FOXO3, DR1, TF, EN1, ZBTB6, CEBPB, PLXNA2

Column: aging-08-2324-s003.xls-12up-00360_Phenylalanine_metabolism_18; aging-08-2324-s003.xls-24up-00360_Phenylalanine_metabolism_18; aging-08-2324-s003.xls-48up-00360_Phenylalanine_metabolism_18
Caption: are co-regulated in each of the above-mentioned 376 pathways. The details are shown in **Table S-2**
Genes (11): FOXO3, NFE2, MYOD1, SRY, MAX, RFX1, TF, FOXC1, TAL1, KLF12, SOX5

Column: aging-08-2324-s003.xls-12up-00380_Tryptophan_metabolism_32; aging-08-2324-s003.xls-24up-00380_Tryptophan_metabolism_32; aging-08-2324-s003.xls-48up-00380_Tryptophan_metabolism_32
Caption: are co-regulated in each of the above-mentioned 376 pathways. The details are shown in **Table S-2**
Genes (19): PBX1, HOXA3, TF, ZIC1, HSF2, IRF8, HOXA4, CCDC6, POU3F2, PPARG, IRF7, STAT3, SOAT1, GATA4, LHX3, TCF4, FOXO4, PPARA, SMAD3

Column: aging-08-2324-s003.xls-12up-00450_Selenocompound_metabolism_20
Caption: are co-regulated in each of the above-mentioned 376 pathways. The details are shown in **Table S-2**
Genes (12): HOXA7, TF, ETV4, FOXM1, ELSPBP1, NFIL3, SOX5, BPTF, SMAD3, XBP1, HSF2, FOXO3

Column: aging-08-2324-s003.xls-12up-00514_Other_types_of_O-glycan_biosynthesis_18; aging-08-2324-s003.xls-24down-00514_Other_types_of_O-glycan_biosynthesis_18; aging-08-2324-s003.xls-48down-00514_Other_types_of_O-glycan_biosynthesis_18
Caption: are co-regulated in each of the above-mentioned 376 pathways. The details are shown in **Table S-2**
Genes (15): MYOD1, HMGA1, PAX3, REST, RFX1, SRF, POU3F2, XBP1, ETS1, ONECUT1, TF, ETV4, EGR3, CEBPB, PBX1

Column: aging-08-2324-s003.xls-12up-00562_Inositol_phosphate_metabolism_27; aging-08-2324-s003.xls-24up-00562_Inositol_phosphate_metabolism_27; aging-08-2324-s003.xls-48up-00562_Inositol_phosphate_metabolism_27
Caption: are co-regulated in each of the above-mentioned 376 pathways. The details are shown in **Table S-2**
Genes (15): TBP, LHX3, RBPJ, ZBTB6, PLXNA2, FOXO1, MYOD1, TCF4, TP53, YY1, ETS2, NFE2L1, TF, CEBPA, MEF2A

Column: aging-08-2324-s003.xls-12up-00760_Nicotinate_and_nicotinamide_metabolism_23; aging-08-2324-s003.xls-48up-00760_Nicotinate_and_nicotinamide_metabolism_23
Caption: are co-regulated in each of the above-mentioned 376 pathways. The details are shown in **Table S-2**
Genes (14): STAT5B, HSF2, BPTF, STAT3, ATF1, PPARG, ETS2, TF, GATA4, ETV4, PAX2, EGR1, MEIS1, HSF1

Column: aging-08-2324-s003.xls-12up-00970_Aminoacyl-tRNA_biosynthesis_10
Caption: are co-regulated in each of the above-mentioned 376 pathways. The details are shown in **Table S-2**
Genes (6): PLXNA2, TF, DDIT3, CEBPA, SREBF1, STAT3

Column: aging-08-2324-s003.xls-12up-01100_Metabolic_pathways_16
Caption: are co-regulated in each of the above-mentioned 376 pathways. The details are shown in **Table S-2**
Genes (11): LEF1, HNF4A, PAX6, SF1, LHX3, SMAD3, HSF2, TF, YY1, MYB, GATA1

Column: aging-08-2324-s003.xls-12up-03008_Ribosome_biogenesis_in_eukaryotes_28
Caption: are co-regulated in each of the above-mentioned 376 pathways. The details are shown in **Table S-2**
Genes (17): CCDC6, PBX1, RFX1, ATF3, SP1, PEBP1, ONECUT1, LEF1, TCF4, TCF3, MEF2A, MEIS1, USF2, ZNF628, STAT3, TF, NFE2L1

Column: aging-08-2324-s003.xls-12up-03013_RNA_transport_30
Caption: are co-regulated in each of the above-mentioned 376 pathways. The details are shown in **Table S-2**
Genes (17): TF, TAL1, MYOD1, REST, TBX5, MAX, MYB, VDR, HLF, ATF1, LEF1, ONECUT1, FOXO3, BACH1, PBX1, LHX3, CREB1

Column: aging-08-2324-s003.xls-12up-03015_mRNA_surveillance_pathway_35
Caption: are co-regulated in each of the above-mentioned 376 pathways. The details are shown in **Table S-2**
Genes (21): IL6, EGR4, TF, ATF4, TRIM63, TEF, CCDC6, MYOD1, REST, ATF3, WT1, PAX4, SOX5, HOXA3, ETV4, DR1, ETS1, IKZF1, SRY, TBX5, PAX6

Column: aging-08-2324-s003.xls-12up-03020_RNA_polymerase_29; aging-08-2324-s003.xls-24up-03020_RNA_polymerase_29; aging-08-2324-s003.xls-48down-03020_RNA_polymerase_29
Caption: are co-regulated in each of the above-mentioned 376 pathways. The details are shown in **Table S-2**
Genes (19): POU6F1, SRF, TBX5, MYOD1, GZF1, IL6, ETV4, SOAT1, FOXO1, PPARG, SPZ1, USF2, FOXN1, PEBP1, TF, NRF1, MYC, NKX3-1, GC

Column: aging-08-2324-s003.xls-12up-03040_Spliceosome_26
Caption: are co-regulated in each of the above-mentioned 376 pathways. The details are shown in **Table S-2**
Genes (19): USP7, MAX, MZF1, TF, RBPJ, STAT5B, NFIL3, ETV4, STAT1, STAT4, STAT6, NRF1, YY1, CEBPB, GZF1, SF1, ELK1, MYB, IRF2

Column: aging-08-2324-s003.xls-12up-03050_Proteasome_20; aging-08-2324-s003.xls-48up-03050_Proteasome_20
Caption: are co-regulated in each of the above-mentioned 376 pathways. The details are shown in **Table S-2**
Genes (15): TBX5, NANOG, IL6, PAX8, IRF1, STAT1, EGR1, BACH2, NFE2L1, TF, IRF2, FOXJ1, TRIM63, ZNF628, ETV4

Column: aging-08-2324-s003.xls-12up-03430_Mismatch_repair_18; aging-08-2324-s003.xls-48up-03430_Mismatch_repair_18
Caption: are co-regulated in each of the above-mentioned 376 pathways. The details are shown in **Table S-2**
Genes (10): TF, CEBPB, GC, GLI1, FOXL1, POU1F1, STAT4, FOXD1, PDX1, DDIT3

Column: aging-08-2324-s003.xls-12up-03450_Non-homologous_end-joining_19; aging-08-2324-s003.xls-48up-03450_Non-homologous_end-joining_19
Caption: are co-regulated in each of the above-mentioned 376 pathways. The details are shown in **Table S-2**
Genes (11): RBPJ, MYOD1, STAT1, ALX4, DDIT3, CEBPA, TAL1, YY1, GFI1B, TLX2, TF

Column: aging-08-2324-s003.xls-12up-04010_MAPK_signaling_pathway_27
Caption: are co-regulated in each of the above-mentioned 376 pathways. The details are shown in **Table S-2**
Genes (17): HSF2, EGR4, WT1, SPZ1, STAT1, PAX5, GATA4, TF, ZNF219, HSF1, EGR1, ZIC3, TP53, STAT6, HMGA1, IL6, MAF

Column: aging-08-2324-s003.xls-12up-04114_Oocyte_meiosis_27; aging-08-2324-s003.xls-24down-04114_Oocyte_meiosis_27
Caption: are co-regulated in each of the above-mentioned 376 pathways. The details are shown in **Table S-2**
Genes (15): NKX2-1, PAX6, EGR3, SRF, TF, E2F1, STAT6, STAT3, TAL1, TBX5, PAX4, MEIS1, ATF1, GZF1, TEF

Column: aging-08-2324-s003.xls-12up-04115_p53_signaling_pathway_25; aging-08-2324-s003.xls-24up-04115_p53_signaling_pathway_25; aging-08-2324-s003.xls-48down-04115_p53_signaling_pathway_25
Caption: are co-regulated in each of the above-mentioned 376 pathways. The details are shown in **Table S-2**
Genes (15): HIF1A, DDIT3, TF, JUN, GATA1, FOXO3, POU1F1, NFE2, CRX, SOAT1, PLXNA2, TAL1, STAT6, MEF2A, SPZ1

Column: aging-08-2324-s003.xls-12up-04140_Regulation_of_autophagy_25
Caption: are co-regulated in each of the above-mentioned 376 pathways. The details are shown in **Table S-2**
Genes (14): STAT3, ZNF219, MAX, MYC, FOXF2, PAX2, PAX6, NKX3-1, USF2, TF, HOXA4, HLF, USP7, TBP

Column: aging-08-2324-s003.xls-12up-04141_Protein_processing_in_endoplasmic_reticulum_19
Caption: are co-regulated in each of the above-mentioned 376 pathways. The details are shown in **Table S-2**
Genes (12): HLF, SP1, TCF3, FOXF2, HOXA4, HSF1, SOX5, ZEB1, PAX8, HIF1A, ZBTB16, TF

Column: aging-08-2324-s003.xls-12up-04142_Lysosome_28
Caption: are co-regulated in each of the above-mentioned 376 pathways. The details are shown in **Table S-2**
Genes (16): MYB, USF2, PAX4, PTEN, STAT3, SOAT1, E4F1, SREBF1, LHX3, CREB1, BPTF, PAX2, RUNX1, GC, TTF1, TF

Column: aging-08-2324-s003.xls-12up-04260_Cardiac_muscle_contraction_26; aging-08-2324-s003.xls-24down-04260_Cardiac_muscle_contraction_26; aging-08-2324-s003.xls-48down-04260_Cardiac_muscle_contraction_26
Caption: are co-regulated in each of the above-mentioned 376 pathways. The details are shown in **Table S-2**
Genes (17): ALX4, TP53, WT1, CCDC6, TF, RBPJ, GZF1, FOXO4, PBX1, NF1, SREBF1, SPZ1, SRF, IRF2, ZIC3, MEF2A, PATZ1

Column: aging-08-2324-s003.xls-12up-04621_NOD-like_receptor_signaling_pathway_14; aging-08-2324-s003.xls-48up-04621_NOD-like_receptor_signaling_pathway_14
Caption: are co-regulated in each of the above-mentioned 376 pathways. The details are shown in **Table S-2**
Genes (8): PPARG, TP53, TF, IL6, STAT5B, STAT1, PAX2, TAL1

Column: aging-08-2324-s003.xls-12up-04660_T_cell_receptor_signaling_pathway_33
Caption: are co-regulated in each of the above-mentioned 376 pathways. The details are shown in **Table S-2**
Genes (20): HMGA1, STAT6, STAT1, KLF12, NKX2-1, PLXNA2, IRF8, FOXD3, ETS1, EGR2, JUN, POU3F2, SREBF1, PPARA, TCF4, ALX4, RUNX1, TF, EN1, PAX5

Column: aging-08-2324-s003.xls-12up-04666_Fc_gamma_R-mediated_phagocytosis_23
Caption: are co-regulated in each of the above-mentioned 376 pathways. The details are shown in **Table S-2**
Genes (13): TAL1, ELF2, STAT1, TCF12, ELF1, PLXNA2, ATF3, HLF, WT1, FOXD3, TF, ETV4, PAX6

Column: aging-08-2324-s003.xls-12up-04964_Proximal_tubule_bicarbonate_reclamation_21; aging-08-2324-s003.xls-24down-04964_Proximal_tubule_bicarbonate_reclamation_21
Caption: are co-regulated in each of the above-mentioned 376 pathways. The details are shown in **Table S-2**
Genes (12): TF, PAX5, IRF2, NF1, TAL1, SPZ1, ZNF384, CRX, PAX1, TBP, MAX, ATF3

Column: aging-08-2324-s003.xls-12up-04971_Gastric_acid_secretion_27; aging-08-2324-s003.xls-24down-04971_Gastric_acid_secretion_27
Caption: are co-regulated in each of the above-mentioned 376 pathways. The details are shown in **Table S-2**
Genes (17): TAL1, NANOG, HLF, RFX1, ARID5B, LEF1, MYC, STAT1, MYCN, CCDC6, GATA6, TF, SRF, TBX5, FOXN1, SREBF1, LHX3

Column: aging-08-2324-s003.xls-12up-05014_Amyotrophic_lateral_sclerosis_ALS_31; aging-08-2324-s003.xls-48down-05014_Amyotrophic_lateral_sclerosis_ALS_31
Caption: are co-regulated in each of the above-mentioned 376 pathways. The details are shown in **Table S-2**
Genes (20): SMAD3, ATF3, ZNF219, FOXO3, ZBTB16, NFE2L1, POU1F1, MYB, MYOD1, MYCN, E4F1, SP1, TF, TCF3, TBX5, IRF2, STAT4, TLX2, PAX3, IL6

Column: aging-08-2324-s003.xls-12up-05016_Huntington_s_disease_23
Caption: are co-regulated in each of the above-mentioned 376 pathways. The details are shown in **Table S-2**
Genes (15): CEBPB, YY1, ELF2, ETS1, MEIS1, SRF, ZNF143, NRF1, MYB, TF, SF1, VDR, ELK1, PPARG, MYOD1

Column: aging-08-2324-s003.xls-12up-05100_Bacterial_invasion_of_epithelial_cells_50; aging-08-2324-s003.xls-48down-05100_Bacterial_invasion_of_epithelial_cells_50
Caption: are co-regulated in each of the above-mentioned 376 pathways. The details are shown in **Table S-2**
Genes (33): IRF7, SOAT1, SMAD4, FOXD3, ZNF384, SP1, LHX3, ATF6, ETS1, HLF, PTEN, ARNT, USP7, MAZ, NR1H4, RBPJ, ZNF350, ELF2, TBP, RFX1, ARID5B, MEF2A, PAX8, NFE2L1, MYOD1, HOXA3, BPTF, ZIC3, EN1, TP53, TF, TCF4, ATF4

Column: aging-08-2324-s003.xls-12up-05221_Acute_myeloid_leukemia_35
Caption: are co-regulated in each of the above-mentioned 376 pathways. The details are shown in **Table S-2**
Genes (20): MAX, MTF1, PAX2, ZNF219, LHX3, MYCN, GUCY2D, SOAT1, ELF1, GTF3A, TCF4, TCF3, ELSPBP1, STAT6, ETS1, TF, TRIM63, SRY, ATF1, PLXNA2

Column: aging-08-2324-s003.xls-12down-00512_Mucin_type_O-Glycan_biosynthesis_22; aging-08-2324-s003.xls-24down-00512_Mucin_type_O-Glycan_biosynthesis_22; aging-08-2324-s003.xls-48down-00512_Mucin_type_O-Glycan_biosynthesis_22
Caption: are co-regulated in each of the above-mentioned 376 pathways. The details are shown in **Table S-2**
Genes (15): TAL1, TCF4, STAT3, NR6A1, STAT4, TEF, PEBP1, FOXM1, TF, REST, IRF1, TTF1, HIF1A, TBX5, GFI1

Column: aging-08-2324-s003.xls-12down-00983_Drug_metabolism_-_other_enzymes_25; aging-08-2324-s003.xls-24down-00983_Drug_metabolism_-_other_enzymes_25; aging-08-2324-s003.xls-48down-00983_Drug_metabolism_-_other_enzymes_25
Caption: are co-regulated in each of the above-mentioned 376 pathways. The details are shown in **Table S-2**
Genes (14): BPTF, PTEN, GFI1B, ZEB1, NR1H4, PAX9, MEF2A, SPZ1, STAT4, REST, SRF, ZNF143, IRF1, TF

Column: aging-08-2324-s003.xls-12down-03010_Ribosome_25
Caption: are co-regulated in each of the above-mentioned 376 pathways. The details are shown in **Table S-2**
Genes (17): ELF1, STAT3, FOXO3, GC, YY1, ETV4, TF, ETS1, MAX, CREB1, AHR, GATA3, GATA6, FOXJ1, ELK1, TTF1, GUCY2D

Column: aging-08-2324-s003.xls-12down-04270_Vascular_smooth_muscle_contraction_32
Caption: are co-regulated in each of the above-mentioned 376 pathways. The details are shown in **Table S-2**
Genes (19): NR6A1, POU6F1, NF1, SRF, TAL1, HMGA1, TF, ZIC1, TCF4, NFE2, HLF, ZBTB14, FOXM1, SOAT1, LEF1, CCDC6, FOXN1, SMAD4, GATA3

Column: aging-08-2324-s003.xls-12down-04330_Notch_signaling_pathway_34; aging-08-2324-s003.xls-24down-04330_Notch_signaling_pathway_34; aging-08-2324-s003.xls-48up-04330_Notch_signaling_pathway_34
Caption: are co-regulated in each of the above-mentioned 376 pathways. The details are shown in **Table S-2**
Genes (20): EGR3, ZBTB14, RUNX1, STAT5A, TF, RBPJ, RFX1, ZNF219, ALX4, SRY, MYCN, PPARA, SP1, ELSPBP1, TCF12, IL6, WT1, ZIC1, TEF, TCF3

Column: aging-08-2324-s003.xls-12down-04340_Hedgehog_signaling_pathway_44; aging-08-2324-s003.xls-48down-04340_Hedgehog_signaling_pathway_44
Caption: are co-regulated in each of the above-mentioned 376 pathways. The details are shown in **Table S-2**
Genes (24): TLX2, ZBTB14, FOXL1, PBX1, ARID5B, ZNF350, AIRE, IKZF1, ZNF384, USP7, DR1, PATZ1, GATA2, LEF1, VSX2, FOXN1, GTF3A, ZNF219, SOX5, CRX, RFX1, NKX2-1, TF, STAT6

Column: aging-08-2324-s003.xls-12down-04610_Complement_and_coagulation_cascades_17; aging-08-2324-s003.xls-24down-04610_Complement_and_coagulation_cascades_17
Caption: are co-regulated in each of the above-mentioned 376 pathways. The details are shown in **Table S-2**
Genes (10): NR6A1, TCF4, FOXL1, SP3, IKZF1, HNF1A, SOAT1, TF, FOXJ2, HOXA3

Column: aging-08-2324-s003.xls-12down-05020_Prion_diseases_29; aging-08-2324-s003.xls-48down-05020_Prion_diseases_29
Caption: are co-regulated in each of the above-mentioned 376 pathways. The details are shown in **Table S-2**
Genes (16): TP53, FOXO4, SRY, DR1, NFE2, HSF1, FOXQ1, ALX4, TRIM63, TF, POU3F2, TBP, PBX1, PPARA, POU1F1, SOAT1

Column: aging-08-2324-s003.xls-12down-05412_Arrhythmogenic_right_ventricular_cardiomyopathy_ARVC_43; aging-08-2324-s003.xls-48down-05412_Arrhythmogenic_right_ventricular_cardiomyopathy_ARVC_43
Caption: are co-regulated in each of the above-mentioned 376 pathways. The details are shown in **Table S-2**
Genes (25): TTF1, SRY, POU1F1, GZF1, LEF1, TF, LHX3, SPZ1, XBP1, MSX1, IRF7, PAX4, SP1, EBF1, TP53, ZNF628, ZIC3, ELF1, FOXI1, ZBTB6, ONECUT1, CDX2, ATF3, WT1, MAZ

Column: aging-08-2324-s003.xls-24up-00240_Pyrimidine_metabolism_23
Caption: are co-regulated in each of the above-mentioned 376 pathways. The details are shown in **Table S-2**
Genes (9): LEF1, BPTF, SOAT1, GC, TF, NRF1, SMAD4, PPARG, FOXI1

Column: aging-08-2324-s003.xls-24up-03008_Ribosome_biogenesis_in_eukaryotes_18; aging-08-2324-s003.xls-48up-03008_Ribosome_biogenesis_in_eukaryotes_18
Caption: are co-regulated in each of the above-mentioned 376 pathways. The details are shown in **Table S-2**
Genes (12): ATF1, STAT3, PBX1, ETV4, TCF4, STAT1, CCDC6, NFE2L1, ZNF628, ONECUT1, TF, RFX1

Column: aging-08-2324-s003.xls-24up-03013_RNA_transport_21
Caption: are co-regulated in each of the above-mentioned 376 pathways. The details are shown in **Table S-2**
Genes (12): MAX, MYB, ATF4, TAL1, HNF1A, TBX5, LEF1, YY1, ZNF143, MEIS1, TF, ATF1

Column: aging-08-2324-s003.xls-24up-03015_mRNA_surveillance_pathway_42; aging-08-2324-s003.xls-48up-03015_mRNA_surveillance_pathway_42
Caption: are co-regulated in each of the above-mentioned 376 pathways. The details are shown in **Table S-2**
Genes (26): EGR4, SPZ1, ETS1, CCDC6, TAL1, HES1, SREBF1, TBX5, CRX, TF, WT1, PEBP1, GZF1, EGR1, FOXF2, ATF4, IL6, TEF, IRF1, ATF3, ZNF219, PAX4, SRF, ETV4, CEBPA, PAX6

Column: aging-08-2324-s003.xls-24up-03040_Spliceosome_30; aging-08-2324-s003.xls-48up-03040_Spliceosome_30
Caption: are co-regulated in each of the above-mentioned 376 pathways. The details are shown in **Table S-2**
Genes (19): IKZF1, MAX, STAT6, STAT1, YY1, SOAT1, STAT4, RBPJ, IRF2, RREB1, TEF, GZF1, ZIC3, MSX1, NFIL3, STAT5B, TF, ZIC2, MZF1

Column: aging-08-2324-s003.xls-24up-03050_Proteasome_20
Caption: are co-regulated in each of the above-mentioned 376 pathways. The details are shown in **Table S-2**
Genes (11): YY1, IRF2, E4F1, MSX1, FOXI1, IL6, TBX5, FOXM1, STAT1, TF, TRIM63

Column: aging-08-2324-s003.xls-24up-05150_Staphylococcus_aureus_infection_18
Caption: are co-regulated in each of the above-mentioned 376 pathways. The details are shown in **Table S-2**
Genes (11): CEBPA, IRF1, SF1, TF, GC, ZBTB6, SOAT1, NKX2-1, ZIC2, PAX6, STAT4

Column: aging-08-2324-s003.xls-24up-05320_Autoimmune_thyroid_disease_20
Caption: are co-regulated in each of the above-mentioned 376 pathways. The details are shown in **Table S-2**
Genes (13): HMGA1, SOAT1, CREB1, PAX6, ELSPBP1, IRF2, STAT3, ETV4, ZIC2, STAT4, ZBTB6, ZNF384, TF

Column: aging-08-2324-s003.xls-24up-05330_Allograft_rejection_25
Caption: are co-regulated in each of the above-mentioned 376 pathways. The details are shown in **Table S-2**
Genes (15): POU1F1, NR1I2, ZIC1, HMGA1, IL6, TF, IRF2, STAT1, NR6A1, MYOD1, ESRRA, DDIT3, ETV4, STAT3, ATF3

Column: aging-08-2324-s003.xls-24down-00510_N-Glycan_biosynthesis_14
Caption: are co-regulated in each of the above-mentioned 376 pathways. The details are shown in **Table S-2**
Genes (10): SMAD3, ZNF628, RFX1, ETS2, IRF7, EGR1, FOXO1, SOX5, TF, ETV4

Column: aging-08-2324-s003.xls-24down-00520_Amino_sugar_and_nucleotide_sugar_metabolism_20
Caption: are co-regulated in each of the above-mentioned 376 pathways. The details are shown in **Table S-2**
Genes (12): TF, ATF1, TEF, SPZ1, NR6A1, EGR3, MYCN, SP3, ELF2, ETS2, NFE2, TCF3

Column: aging-08-2324-s003.xls-24down-00600_Sphingolipid_metabolism_26
Caption: are co-regulated in each of the above-mentioned 376 pathways. The details are shown in **Table S-2**
Genes (15): TP53, VSX2, STAT6, TCF4, HOXA7, TF, PAX8, TBP, ELSPBP1, IRF1, STAT5B, ZNF219, FOXO3, SP1, FOXP3

Column: aging-08-2324-s003.xls-24down-00601_Glycosphingolipid_biosynthesis_-_lacto_and_neolacto_series_36
Caption: are co-regulated in each of the above-mentioned 376 pathways. The details are shown in **Table S-2**
Genes (20): HMGA1, ETV4, CCDC6, XBP1, MYOD1, SMAD4, MEIS1, MAX, GFI1, WT1, ZNF350, TF, MYC, SMAD3, TRIM63, RFX1, STAT4, ELF2, GFI1B, PBX1

Column: aging-08-2324-s003.xls-24down-00603_Glycosphingolipid_biosynthesis_-_globo_series_19; aging-08-2324-s003.xls-48up-00603_Glycosphingolipid_biosynthesis_-_globo_series_19
Caption: are co-regulated in each of the above-mentioned 376 pathways. The details are shown in **Table S-2**
Genes (12): FOXD3, TEF, TCF12, PBX1, GFI1B, TF, ETS2, FOXO3, TAL1, IL6, TBP, HES1
